Paper: PMC10008539
Source: Rummagene, which extracts columns of genes from supplementary tables. Genes are given as human symbols even where the study used another organism, and not in the table's order.

Column: 41531_2023_Article_476.nxml--Unnamed_0
Caption: of ICAM-1 (p < 0.001), Interleukin-8 (p = 0.042), MIP-1 beta (p < 0.001), MMP**3**  Correlation between CSF inflammatory markers with CSF PD-biomarkers in people with Parkinson´s diseaseICAM-1Interleukin-4Interleukin-6Interleukin-8Interleukin-18MCP-1MIP-1 alphaMIP-1 betaMMP3MMP9SCFTNF-alphaVEGF
Genes (7): CCL2, ICAM1, KITLG, MMP3, MMP9, TNF, VEGFA
